Paper: PMC5383422
Source: Rummagene, which extracts columns of genes from supplementary tables. Genes are given as human symbols even where the study used another organism, and not in the table's order.

Column: pone.0174775.s007.xlsx-Sheet1-Intersected_list_of_genes_with_reduced_H3K27me3_mark_as_well_as_2_fold_or_higher_gene_expression_upon_S3i_treatment
Caption: well as 2 fold or higher gene expression upon S3i treatment is tabulated in **S3 Table**  GS6-22 cells were treated with S3I-201 (50uM) or DMSO control for 3 days.Intersected list of genes showing both reduction in repressive H3K27me3 mark as well as 2 fold or higher gene expression upon S3i treatment.(XLSX)  Click here for additional data file
Genes (211): ABCA1, ACRV1, ACTA2, ACTL6B, ADAM7, ADCY1, ADGRL4, AJAP1, AKAP9, AKR1B10, AKR1C3, ANGPTL8, ANK1, ANKS1B, ANXA3, AP5Z1, ARNT, ARSA, ASNS, ASPH, ATOSB, ATP2C2, ATP6V1C1, BCO1, BLVRB, BLZF1, C19orf73, CALY, CATSPERB, CCDC198, CCKAR, CD93, CD96, CDC50B, CDKN1A, CDS1, CERS4, CFHR5, CFI, CHD5, CHGB, CHI3L1, CLCF1, CLEC10A, CLIC2, CRISP1, DAB2, DGKB, DICER1, DLGAP1, DNAH17, DOCK6, DSC2, DUSP2, DYRK1B, ECM2, EPB41L1, ESR1, ESR2, F13B, F2, F9, FAIM2, FAM149A, FAS, FASLG, FBLN1, FCER2, FCGR2C, FGF21, FOXN3, FTH1, GDF15, GEM, GJB3, GPNMB, GRAMD2B, GTPBP1, H2AP, HDC, HIF3A, HLA-DRB4, HMOX1, HOXC10, HRH1, HSD11B1, IDS, IFNA7, IGFBP7, IL18, IL21R, IL5, IL6R, INHBE, INPP5D, ITGB6, KCNB2, KCNK1, KIF1A, KITLG, KLK3, KMO, KRT13, LARGE1, LCP2, LGALS13, LMO3, LPAR2, LRRC2, LY96, MAFF, MAP2K7, MAP3K13, MAP4K1, MAP7, MBD2, MET, MME, MMP1, MPZ, MS4A12, MSR1, MYO6, MYO7B, MYOF, NCF2, NFASC, NFE2L3, NFKB2, NHLH2, NKG7, NLGN1, NOX3, NPIPB3, NPY2R, NQO1, NR2F6, NUPR1, OAS2, OBSCN, OR10H1, PAQR3, PCK2, PHF8, PHGDH, PIP5K1B, PLAGL1, PLCB1, POPDC2, POPDC3, PPP4R3A, PRKG1, PRR5, PTHLH, PTK2B, RAD52, RAG1, RCVRN, RECK, RELB, RENBP, RGS6, RHD, RIMS2, RSAD2, RYR3, SASH3, SCG2, SCGB2A2, SCN3B, SCN7A, SCPEP1, SCTR, SH3BGR, SLC18A1, SLC25A30, SLC26A3, SLC52A1, SLC7A7, SLCO3A1, SMARCA4, SNAPC5, SPAM1, SQSTM1, STX3, SULT2A1, SUSD5, SYNE1, SYT1, SYTL2, TACSTD2, TBL1Y, TBX10, TESC, TGM2, TMPRSS2, TNS1, TRIM16, TTC38, TUBAL3, TXNIP, UAP1L1, UBQLN3, USH1C, USP34, VDR, ZAP70, ZER1, ZFP36L1, ZNF440, ZSCAN12

Column: pone.0174775.s006.xlsx-Full_affymetrix_analysis_gene_l-List_of_genes_with_2_fold_or_higher_gene_expression_upon_S3i_treatment
Caption: mark (S1 Table) or are induced upon STAT3 inhibition with a fold change >2 (**S2 Table**)  GS6-22 cells were treated with S3I-201 (50uM) or DMSO control for 3 days.Microarray analysis yielded a list of genes that likely show 2 fold or higher gene expression upon S3i treatment.(XLSX)  Click here for additional data file
Genes (1629): AAMDC, ABCA1, ABCA2, ABCB8, ABCB9, ABCF2, ABHD2, ABI1, ACAA2, ACADL, ACADVL, ACAP2, ACBD3, ACE, ACRV1, ACSM3, ACTA2, ACTL6B, ACTL7A, ACYP2, ADA2, ADAM19, ADAM7, ADAMTS2, ADAMTS3, ADAMTS5, ADARB1, ADCY1, ADCYAP1, ADGRB3, ADGRL4, ADH1B, ADM, ADPRM, ADRA1A, ADRA1D, ADRB3, AEN, AFF2, AGGF1, AGTR2, AHI1, AHSG, AICDA, AJAP1, AKAP8L, AKAP9, AKR1B10, AKR1C1, AKR1C3, AKT2, ALDH2, ALDH3A1, ALDH3A2, ALG1L2, ALMS1, ALOX5AP, ALPK3, ALX4, AMD1, AMPD3, ANAPC13, ANGPTL8, ANK1, ANKEF1, ANKLE2, ANKMY1, ANKRA2, ANKRD12, ANKRD2, ANKRD53, ANKS1B, ANXA3, ANXA5, AOX1, AP5Z1, APBB2, APOA4, APOBR, APOM, AQP6, ARFGEF2, ARHGAP10, ARHGAP6, ARHGEF10, ARHGEF2, ARHGEF4, ARL14, ARL8B, ARMCX1, ARMCX3, ARMCX6, ARNT, ARRB1, ARSA, ARSL, ARTN, ASAH1, ASGR1, ASMT, ASNS, ASPH, ASS1, ATF3, ATF4, ATF5, ATG12, ATG14, ATG2A, ATG2B, ATOSB, ATP12A, ATP1A3, ATP1B4, ATP2A3, ATP2B2, ATP2C2, ATP6V0C, ATP6V0D1, ATP6V0E1, ATP6V1B2, ATP6V1C1, ATP6V1D, ATP6V1E1, ATP6V1H, ATP7A, ATP8B1, ATP9A, ATP9B, ATXN3, AVIL, AXL, B3GALT2, BACH2, BAG1, BAIAP2, BAIAP3, BBLN, BCAM, BCL2L13, BCL6, BCO1, BCR, BDKRB1, BEST1, BET1L, BEX4, BGN, BHLHE40, BHLHE41, BLK, BLTP1, BLVRB, BLZF1, BMP15, BMP2, BPIFA1, BRD1, BRD8, BRF2, BRSK2, BTBD18, BTBD7, BTG2, BUB1, BUD31, C16orf95, C19orf73, C1QA, C1S, C1orf105, C2, C2CD2L, C2orf42, C2orf72, C5AR1, CA7, CABP5, CACNA1G, CACNB2, CACNB4, CACNG1, CADM3, CADPS, CALCOCO2, CALCR, CALY, CAMSAP1, CAPN3, CAPN6, CAPN9, CARS1, CASP4, CASQ2, CATSPERB, CATSPERG, CBFA2T2, CBLB, CCAR2, CCDC170, CCDC198, CCDC22, CCDC7, CCDC93, CCKAR, CCL17, CCL25, CCL7, CCN2, CCNP, CCPG1, CCR1, CCR2, CCR4, CCR5, CD163, CD19, CD1B, CD24, CD244, CD28, CD33, CD3G, CD52, CD58, CD84, CD86, CD8B, CD93, CD96, CDC14A, CDC50B, CDCP1, CDH12, CDH17, CDH18, CDIPT, CDK13, CDK17, CDK20, CDKL3, CDKL5, CDKN1A, CDS1, CEACAM1, CEACAM21, CEBPB, CEBPG, CELA3A, CELA3B, CELF2, CEP104, CERS4, CFAP410, CFAP44, CFAP70, CFAP74, CFB, CFHR5, CFI, CFLAR, CFTR, CHAC1, CHAD, CHD3, CHD5, CHGB, CHI3L1, CHIA, CHIC2, CHMP1B, CHMP4A, CHMP5, CHPF2, CHRNA4, CHRNA9, CHRNB3, CHST4, CHST5, CIRSR, CIZ1, CLCA4, CLCF1, CLCN4, CLCN6, CLCN7, CLDN11, CLDN15, CLDN17, CLDN18, CLDN4, CLDN8, CLEC10A, CLEC1A, CLEC1B, CLEC2B, CLEC4A, CLIC2, CLIC4, CLIP1, CLIP4, CLK1, CLK4, CLN3, CLU, CLXN, CMKLR2, CNGB1, CNR1, CNTF, CNTN1, CNTN2, CNTNAP1, CNTNAP2, COL1A1, COL1A2, COL3A1, COL4A3, COL6A1, COLEC11, COMP, COQ10B, COX20, COX7A1, CPB1, CPB2, CPEB1, CPQ, CR1, CR2, CRABP1, CREB3, CREBZF, CREM, CRH, CRISP1, CRLF1, CRY2, CRYBB1, CSAD, CSF2RA, CST5, CTBS, CTDSPL, CTH, CTIF, CTLA4, CTNS, CTSA, CTSB, CTSD, CTSH, CTTN, CXCR6, CXXC4, CYB5R1, CYLD, CYP11B2, CYP2A13, CYP2C18, CYP2E1, CYP2R1, CYP3A4, CYP3A5, CYP7B1, CYRIA, CYSLTR2, CYTH1, CYTH4, DAAM1, DAB2, DCHS2, DCP1A, DCUN1D4, DDB2, DDC, DDIT3, DDIT4, DDR2, DENND3, DGKB, DGKQ, DHRS1, DHX58, DICER1, DLEC1, DLGAP1, DLX5, DNAH17, DNAI1, DNAJB2, DNAJB4, DNAJB5, DNAJB9, DNAJC10, DNAJC12, DNAJC24, DNAL4, DNM1, DNM2, DNTT, DOCK3, DOCK6, DOHH, DPYS, DPYSL4, DRD4, DSC2, DSG2, DTNA, DTX3, DUOX1, DUOX2, DUSP2, DUSP3, DUSP4, DXO, DYNC2LI1, DYRK1B, EAPP, ECE1, ECEL1, ECM2, EDDM3A, EDEM1, EFHC1, EFNA5, EHD2, EIF1, EIF1B, EIF3F, EIF4EBP2, ELK3, ELL2, ELN, EMC3, EMC7, EML2, EMX2, ENPP4, EPB41L1, EPB41L4A, EPB41L4B, EPHX2, EPN3, EPOR, EPRS1, EPS8L3, EPX, ERBB2, EREG, ERMAP, ERN2, ERO1B, ERP29, ESR1, ESR2, ETFDH, ETS1, ETS2, ETV2, ETV3, EXOSC1, F12, F13B, F2, F5, F9, FADS3, FAIM2, FAM110D, FAM114A1, FAM149A, FAM50B, FAS, FASLG, FAXDC2, FBLN1, FCAR, FCER2, FCGR2C, FCGR3B, FCMR, FETUB, FFAR2, FGB, FGF17, FGF21, FGFR2, FGFR4, FHL1, FHL3, FLT1, FLT3, FLT4, FMO1, FMO2, FNDC8, FOSL1, FOXB1, FOXJ1, FOXN3, FPR1, FRK, FRMPD4, FST, FTCD, FTH1, FTL, FUT1, FUT7, FUT9, FZD8, GABARAP, GABARAPL1, GABPA, GABRB1, GAD2, GADD45A, GADD45B, GADD45GIP1, GAL, GAL3ST1, GALNT3, GAPDHS, GAS6, GATA3, GATA4, GATAD1, GBE1, GCG, GCLM, GCM1, GCM2, GCNT1, GCNT4, GDF15, GEM, GFAP, GFI1, GGA2, GGNBP2, GGTLC2, GH1, GH2, GJA4, GJB3, GLI2, GLP1R, GLRA2, GLRA3, GLS, GM2A, GMIP, GNAI1, GNAL, GNAO1, GNGT1, GNPDA1, GNRH2, GNS, GOLGA4, GOLGA5, GON4L, GOSR1, GOSR2, GOT1, GP5, GPATCH2L, GPD2, GPNMB, GPR162, GPR20, GPR31, GPRASP3, GPSM3, GRAMD2B, GRAP2, GREB1, GRHL2, GRIA3, GRIK2, GRIK4, GRIK5, GRIN1, GRK3, GRM5, GRM8, GRN, GRP, GSDME, GSK3A, GSS, GSTT4, GTF2H1, GTPBP1, GTPBP2, GUCA2A, GUCY2C, GUCY2F, GUF1, GYG2, GYPB, GYPE, GZMA, H2AC14, H2AC25, H2AC6, H2AP, H2BC12, H2BC14, H2BC21, H2BC3, H2BC5, H2BC9, H3-4, HACL2, HAP1, HAPLN1, HAX1, HBB, HBP1, HCK, HCLS1, HDC, HDHD3, HECTD3, HERPUD1, HES1, HEXA, HFE, HGD, HGFAC, HIC2, HIF3A, HIGD1B, HKDC1, HLA-DQA1, HLA-DRA, HLA-DRB4, HLCS, HMGCL, HMGXB3, HMOX1, HNF1B, HNRNPD, HOXC10, HOXD1, HOXD11, HOXD13, HPCAL4, HPR, HPS1, HPS5, HPX, HRC, HRG, HRH1, HRK, HS1BP3, HS3ST1, HS3ST3A1, HSD11B1, HSPA13, HSPBAP1, HTATIP2, HTR1B, HTR7, HUWE1, HYAL1, HYAL3, ICOSLG, IDS, IDUA, IFIH1, IFNA1, IFNA6, IFNA7, IFRD1, IFT20, IGF2R, IGFBP1, IGFBP7, IKZF1, IL10RA, IL11, IL17B, IL18, IL1A, IL21, IL21R, IL26, IL3, IL36R, IL4, IL5, IL5RA, IL6R, IL7, IL9, IL9R, INHBA, INHBE, INPP4A, INPP5B, INPP5D, INPP5K, INTS15, INTS6, IQSEC2, IRAK3, IRF4, IRS2, ISCU, ISG20, ITGA2B, ITGA4, ITGB1, ITGB3, ITGB6, ITM2A, ITPR1, ITSN2, IVD, JAK3, JHY, JUND, KANSL1L, KCNA4, KCNB2, KCNC3, KCNE1, KCNE4, KCNG1, KCNH6, KCNJ13, KCNJ15, KCNJ3, KCNJ4, KCNJ5, KCNK1, KCNMB2, KDELR3, KDM5B, KDM6A, KDM7A, KIAA0319L, KIAA0513, KIF13A, KIF17, KIF1A, KIF24, KIR2DL2, KITLG, KL, KLF10, KLF4, KLF6, KLHL20, KLHL21, KLHL24, KLHL25, KLHL3, KLHL41, KLK13, KLK2, KLK3, KMO, KNG1, KPNA4, KRABD4, KRT1, KRT10, KRT13, KRT14, KRT23, KRT3, KRT31, KRT5, KRTAP1-1, KRTAP1-3, KYNU, LACTB2, LAD1, LAMA4, LAMP1, LAMP2, LAMP5, LAMTOR3, LARGE1, LARP6, LAT, LCN1, LCN2, LCP2, LDB3, LDLR, LDLRAD4, LECT2, LENEP, LGALS13, LGALS8, LHPP, LHX1, LHX5, LIF, LIG4, LILRB1, LILRB2, LILRB5, LIMD2, LIN37, LINS1, LIPE, LLGL1, LMO3, LMO7, LONP1, LOX, LOXL2, LPAR2, LPIN2, LPP, LPXN, LRP1B, LRRC2, LRRC31, LRTM1, LST1, LTB4R, LTK, LUC7L3, LY6E, LY6G5C, LY9, LY96, LYST, LYVE1, LZTS1, M6PR, MADCAM1, MAF, MAFF, MAFG, MAGEB4, MAGEC2, MAP1LC3B, MAP2K7, MAP3K13, MAP3K7CL, MAP3K8, MAP3K9, MAP4, MAP4K1, MAP7, MAPK14, MAPK4, MARK4, MASP2, MBD2, MC1R, MCF2, MCFD2, MCOLN1, MDM2, MDM4, MED14, MED18, MED24, MED27, MEF2A, MEF2D, MET, METTL22, METTL5, MFAP3L, MFN1, MFNG, MFSD1, MIA2, MME, MMP1, MMP11, MMP19, MMP24, MMP25, MMP28, MNT, MOCOS, MOG, MOK, MOSPD1, MOSPD2, MOXD1, MPZ, MPZL2, MRPS10, MS4A12, MS4A3, MS4A6A, MSLN, MSMB, MSR1, MT1G, MTAP, MTHFD2, MTM1, MTMR11, MTMR3, MTO1, MTRF1, MUC4, MUC5AC, MUC5B, MUC7, MVP, MXD1, MYEF2, MYF6, MYH11, MYH3, MYL10, MYNN, MYO3A, MYO5A, MYO6, MYO7B, MYOF, MYOM2, MYRIP, MYT1L, MZF1, N4BP2L1, N4BP2L2, NAAA, NAB2, NAGLU, NAGPA, NAMPT, NANS, NAPA, NAT2, NAT9, NBR1, NCF2, NCK1, NCKIPSD, NDNF, NDUFA5, NEBL, NECAP1, NEDD4, NEFL, NEFM, NEK9, NENF, NEU1, NEURL1, NEUROD2, NEUROG2, NFASC, NFE2L3, NFIB, NFKB2, NFX1, NFYA, NGB, NHLH2, NIBAN1, NKG7, NKX2-1, NKX2-5, NKX3-2, NKX6-1, NLGN1, NOAZFP, NOS1AP, NOTCH3, NOX3, NPAT, NPC2, NPHS1, NPIPB3, NPRL2, NPY1R, NPY2R, NQO1, NR1D2, NR2E3, NR2F6, NRG1, NRP1, NRP2, NRTN, NRXN1, NUDT13, NUMA1, NUP210, NUP54, NUP58, NUPR1, NXPE3, OAS2, OASL, OBSCN, OCLN, ODR4, OGN, OLFM1, ONECUT1, OPRK1, OPTN, OR10H1, OR2F2, OR2J3, OR7A5, OSER1, OSGIN1, OSTM1, OVOL3, OXR1, P2RX3, P2RY13, P4HA2, PACRG, PADI4, PAFAH2, PAK1IP1, PALMD, PAPPA, PAPPA2, PAQR3, PARVB, PATJ, PAWR, PAX1, PAX8, PBLD, PBRM1, PBXIP1, PCDHA2, PCDHGA8, PCK2, PCNX2, PCSK6, PCYT1A, PDC, PDE10A, PDE3A, PDE4D, PDGFRA, PDIA2, PDLIM7, PDZD7, PECAM1, PEX14, PEX16, PEX3, PEX5L, PGAP6, PHACTR2, PHF20L1, PHF7, PHF8, PHGDH, PHLDA1, PHLDA2, PI4K2A, PIEZO2, PIGL, PIGV, PIK3R4, PIM1, PIP5K1B, PITPNM3, PKD1, PKNOX2, PKP1, PKP3, PLA2G5, PLAGL1, PLCB1, PLCB4, PLCE1, PLCG2, PLCH2, PLCL2, PLD1, PLEKHG3, PLK2, PLK4, PLPP2, PLXNB2, PMAIP1, PML, PMM1, PNMA2, PODNL1, POLD4, POLR2A, POLRMT, POPDC2, POPDC3, POU6F1, POU6F2, PPARGC1A, PPCDC, PPFIBP1, PPFIBP2, PPL, PPP1R10, PPP1R15A, PPP1R3A, PPP2R1B, PPP2R3A, PPP2R5A, PPP4R3A, PPP4R4, PPY, PRDM1, PRDM8, PRDM9, PRDX2, PRELID3A, PREPL, PRKG1, PRLR, PRM2, PRNP, PRPF31, PRR5, PRSS2, PSAP, PSAT1, PSD4, PSENEN, PSG3, PSMB10, PSMD5, PSPH, PTCD2, PTEN, PTER, PTGDR, PTGDS, PTGER3, PTGES, PTGS1, PTHLH, PTK2B, PTPRH, PTPRO, PURG, PUS7L, PVR, PYGM, PYROXD1, PYY, QKI, QPCT, QTGAL, RAB11FIP1, RAB21, RAB22A, RAB27A, RAB29, RAB3GAP1, RAB6A, RAB7A, RABEP2, RAC2, RAD17, RAD52, RAD9A, RAG1, RALGAPB, RALGPS2, RAP2B, RAPGEF3, RASAL1, RASL12, RB1CC1, RBBP9, RBCK1, RBKS, RBM5, RCBTB1, RCHY1, RCN1, RCVRN, RECK, REG3A, RELB, REM1, REN, RENBP, RERGL, REST, RGS10, RGS11, RGS12, RGS13, RGS16, RGS17, RGS5, RGS6, RGS7, RHAG, RHBDF1, RHBDL1, RHD, RIMS2, RIOK3, RIT1, RIT2, RNASE3, RNF114, RNF187, RNF39, RNF43, RNF5, RNF6, RNMT, ROBO3, ROM1, ROR2, RORA, RPL35A, RPL3L, RPLP2, RPS8, RRAD, RRAGC, RRAGD, RRAS2, RS1, RSAD2, RTF2, RUNX2, RUNX3, RYR3, S100A5, S100A9, SAFB2, SASH3, SBF1, SBNO2, SCAMP3, SCARF1, SCG2, SCGB1A1, SCGB2A2, SCN3B, SCN7A, SCN9A, SCPEP1, SCTR, SCYL3, SEC14L4, SEC22B, SEC23IP, SEC24A, SEC24D, SEL1L, SEL1L3, SELPLG, SEMA6A, SERINC1, SERINC2, SERPINA1, SERPINB10, SERPINB2, SERPINB3, SERPINB8, SERPINI2, SEZ6L, SFPQ, SFTPB, SGSH, SH3BGR, SH3BP5, SH3PXD2A, SHISAL1, SIGLEC5, SIGLEC7, SIGLEC8, SIKE1, SIRPB1, SIRT4, SKAP1, SKIL, SLAMF8, SLC10A2, SLC12A4, SLC16A10, SLC16A3, SLC16A5, SLC17A4, SLC17A5, SLC17A9, SLC18A1, SLC19A2, SLC1A4, SLC1A5, SLC22A1, SLC22A17, SLC22A3, SLC22A5, SLC22A7, SLC25A20, SLC25A21, SLC25A30, SLC26A3, SLC2A4, SLC2A5, SLC30A5, SLC35A2, SLC35E1, SLC36A1, SLC38A1, SLC38A6, SLC38A7, SLC39A8, SLC39A9, SLC3A2, SLC48A1, SLC4A7, SLC52A1, SLC5A1, SLC5A2, SLC67A1, SLC6A2, SLC6A4, SLC6A6, SLC7A1, SLC7A11, SLC7A5, SLC7A7, SLCO2B1, SLCO3A1, SLIT2, SLURP1, SMARCA2, SMARCA4, SMIM2, SMIM7, SMPD3, SNAP23, SNAPC5, SNCA, SNED1, SNTB1, SOAT1, SOCS1, SOS2, SOX1, SOX18, SOX30, SP100, SP140, SPAG11B, SPAG4, SPAG8, SPAM1, SPDEF, SPEF1, SPG11, SPHK1, SPINK2, SPINK5, SPINT1, SPOP, SPP2, SPPL2B, SPRR2B, SPSB3, SPTA1, SQSTM1, SRCAP, SRSF7, SRSF8, SRY, SSBP2, SSTR3, ST3GAL6, ST7L, ST8SIA2, STAM2, STAT5A, STC2, STEAP4, STK17B, STRN, STX16, STX3, STXBP5L, STYK1, SULF1, SULT1A1, SULT1A2, SULT2A1, SUPT20H, SUPT7L, SUSD5, SWAP70, SYCP1, SYDE1, SYF2, SYNE1, SYNGR1, SYNJ1, SYNRG, SYT1, SYT12, SYTL2, TAC1, TACSTD2, TAF13, TAF1A, TAGLN, TAL1, TAP2, TAPBP, TAS2R10, TAS2R3, TAT, TBC1D15, TBC1D19, TBC1D22A, TBC1D9, TBL1Y, TBX10, TCEAL4, TDRD12, TEK, TENM1, TESC, TESK2, TFAP2C, TFE3, TFEB, TGM2, TGM4, TH, THPO, THUMPD2, TIGD6, TIMM17A, TIMM44, TLE4, TLR5, TLR7, TMED2, TMEM100, TMEM135, TMEM151B, TMEM267, TMEM38B, TMEM74B, TMEM87A, TMEM94, TMF1, TMPRSS2, TMX4, TNFAIP1, TNFAIP2, TNFRSF10B, TNFRSF10C, TNFRSF12A, TNFRSF25, TNFSF10, TNFSF8, TNK1, TNMD, TNNC1, TNNC2, TNS1, TNXB, TOGARAM1, TOM1, TP63, TPK1, TPO, TPP1, TPSAB1, TRAK1, TRAPPC11, TRAPPC13, TREH, TRIAP1, TRIB3, TRIM16, TRIM22, TRIM29, TRIM31, TRIM38, TRIO, TRMT1, TRMT2A, TRMT2B, TSC22D2, TSPAN31, TSSK1B, TTC17, TTC38, TTLL7, TUBA8, TUBAL3, TUSC3, TVP23B, TWF1, TXNDC9, TXNIP, TXNL4B, TYMS, UAP1L1, UBAP2L, UBE2A, UBE2B, UBQLN3, UBR4, UCN, UFM1, UNC5C, UPK1A, UPK2, UPP1, URB1, UROD, USH1C, USP12, USP22, USP34, USP36, USP6, UTP14A, UTP25, UTS2, VAC14, VAMP1, VAMP5, VAPA, VAT1, VCPKMT, VDR, VEGFA, VGF, VGLL1, VIPAS39, VLDLR, VPS11, VPS13B, VPS26A, VPS41, VPS45, VPS50, VSX1, VTN, VWA1, VWF, WARS1, WASHC4, WASHC5, WBP2, WDFY3, WDR19, WDR45, WDR73, WFDC8, WHR1, WHRN, WIPF2, WIPI1, WIZ, WNT16, WNT6, XBP1, XCL1, XK, XRCC4, YARS1, YIF1B, YIPF4, YIPF5, YIPF6, YPEL5, YTHDC2, YY1, ZAP70, ZBTB40, ZBTB44, ZBTB48, ZC3H15, ZCCHC8, ZER1, ZFP36L1, ZFP69B, ZFYVE26, ZIC3, ZKSCAN8, ZMAT3, ZMYM2, ZMYM5, ZNF140, ZNF143, ZNF211, ZNF222, ZNF223, ZNF226, ZNF235, ZNF268, ZNF280D, ZNF335, ZNF407, ZNF408, ZNF415, ZNF419, ZNF44, ZNF440, ZNF507, ZNF528, ZNF556, ZNF557, ZNF780B, ZNF79, ZNF81, ZSCAN12, ZSCAN26, ZSWIM8
